Paper: PMC6032531
Gene lists read by software from the paper's tables and supplementary files (Rummagene). Names were converted to human gene symbols, whatever the organism studied; row order is not kept.

Column: 12967_2018_Article_1549.nxml--Gene
Caption: candidate gene biomarkers that predict response to TG tablets, the gene–gene interaction data of **2**  Network topological features and differential expression patterns of 16 major genes associated with RA patients’ response to TG tabletsDegreeACTL6BCRKGHRGRAPLIGF1MX1OASLRAB28RAB33BRNF2RNF8RPL23SPINK1USTVAV2ZNF384
Genes (10): RAB28 RPL23 IGF1 UST RNF8 ZNF384 VAV2 RAB33B GHR ACTL6B
